Paper: PMC9025232
Source: Rummagene, which extracts columns of genes from supplementary tables. Genes are given as human symbols even where the study used another organism, and not in the table's order.

Column: molecules-27-02398.nxml--Name
Caption: in Figure 3. Further, using the CytoNCA plugin, the top 15 genes were selected (**Table 2**)  Results from CytoNCA analysis revealing most significant target genes (selected on the basis of degree centrality)GAPDHAKT1ACTBALBINSTNFIL6TP53IL1BVEGFAEGFRSTAT3CTNNB1MAPK3
Genes (14): IL6 ALB CTNNB1 TNF MAPK3 TP53 INS STAT3 IL1B VEGFA ACTB GAPDH EGFR AKT1
